Paper: PMC7472856
Source: Rummagene, which extracts columns of genes from supplementary tables. Genes are given as human symbols even where the study used another organism, and not in the table's order.

Column: mmc1.xlsx-Table_S-7A-Unnamed_2; mmc1.xlsx-Table_S-7B-Unnamed_1
Caption: SUPPLEMENTARY_INFORMATION
Genes (12): ABCA7, AGO2, DDX56, FAM177A1, FGF13, GTF2IRD2B, MCM7, ME3, NECTIN4, R3HDM4, RHPN1, TECR
